Paper: PMC9687623
Gene lists read by software from the paper's tables and supplementary files (Rummagene). Names were converted to human gene symbols, whatever the organism studied; row order is not kept.

Column: biology-11-01669.nxml--TF_Name
Caption: (TF) binding sites that are altered in the presence of the tested SNPs (see **Table 2**)  Predicted transcription factor binding sites in the region of the examined SNPs. The table shows the binding sites (Sequence) of the transcription factors (TF name) affected by one of the alleles of the SNPs. The concerned DNA strand and the T2DM-specific function of the TFs are also described. The p-value refers to the binding probability of the TFsEGR1CTCFGCM1Znf281ARNT2BHLHE40BHLHE41ARNTLZNF528ZNF460STAT5a/STAT5bSTAT1Stat5aZFP57ZfxSREBF1SREBF2ZBTB32FOXK1
Genes (15): CTCF, SREBF2, BMAL1, ZFP57, SREBF1, FOXK1, ZNF528, BHLHE40, EGR1, STAT1, ZBTB32, GCM1, ZNF460, BHLHE41, ARNT2
